Source: Rummagene, which extracts columns of genes from supplementary tables. Genes are given as human symbols even where the study used another organism, and not in the table's order.

Genes (15): NEXN, TTN, DSP, TNNC1, BAG3, DMD, MYH7, ACTC1, RBM20, LMNA, TNNT2, PLN, TPM1, SCN5A, FLNC
Column: EJHF-27-3205.nxml-Table_2-Genotype

Genes (13): RBM20, LMNA, FLNC, DSP, DMD, ACTC1, BAG3, NEXN, TNNT2, MYH7, SCN5A, TTN, PLN
Column: EJHF-27-3205-s001.docx-0-

Paper: PMC12803617
